Paper: PMC6824333 (part 1 of 2)
Source: Rummagene, which extracts columns of genes from supplementary tables. Genes are given as human symbols even where the study used another organism, and not in the table's order.

Column: peerj-07-7975-s009.txt--AQP9
Caption: List of the 258 clusters produced in the study and the set of grouped genes in each cluster. Each line represents a different cluster of genes  Click here for additional data file
Genes (256): ATXN10, HOXB2, HHEX, RIPK3, STBD1, ADH5, SSR4, PEX11A, PERM1, RARRES1, CCDC167, PNN, PDZK1IP1, PTPRC, HADHB, SREBF1, F12, HSP90B1, SULT1A2, ITGB1, TEF, CA3, SDC4, PSG1, PNPT1, STAT2, SENP7, LRIG1, FAM3B, FLRT1, CGREF1, PCBD1, SERPIND1, TIPE1, MAGEA12, DNAJC3, SF3B5, WNT11, MT2A, HK2, HDDC3, USP2, TNFAIP6, ATP5MF, PHLDA3, KRTCAP2, CPNE2, MVP, TVP23A, NPPA, GK, MIMS2, LTK, CHIA, NCAPD2, BEND5, ZRSR2, COL4A1, ADTRP, CCZ1B, C3, MYDGF, C4BPA, APOL4, CXCL3, COX7A2L, AMPD3, ME1, MAB21L2, CPN1, LDB2, ZNF189, COLEC11, IL33, PCSK5, MYO18B, IGF2BP3, TIMP1, WARS1, NPTX1, AKR7A3, DTD1, LBP, GJB1, FABP7, FN1, SLC5A7, DHTKD1, PINLYP, MTPN, FABP1, PCF11, SMIM5, KRT18, CSRP2, ITGAX, CRY1, PARD6B, TFG, ENPP4, APOA5, ACSM1, GEM, ITIH2, AKAP5, EDNRB, PCSK9, DRAM2, YBEY, AKAP12, SLC67A1, MS4A6E, CFLAR, SLC22A5, MRPS7, ORMDL2, CARHSP1, TMEM140, GALM, CIDEC, ADGRV1, CLPS, SPRYD7, CXCL5, RNF7, SSC5D, FBXO32, EIF1AD, LNX2, ADRA1D, ATF3, MSMO1, PRELID1, ARFIP2, RAB27A, SCAND1, LTB4R2, HK1, CPA2, MOCS2, DPY30, ZNF646, VEPH1, STK39, CRYL1, DRC2, SMAD4, CD86, FBXO8, SLC35B1, UBE2H, MCEE, MIX23, GOT1, ABLIM3, SEC14L2, EDEM1, CNST, GPT, HPN, FKBP5, STAC3, DCN, BGN, MALSU1, BTG2, RGS1, HDC, LSM2, IRAK3, MAT1A, FTCD, GYS2, HACD4, MYL12A, LMTK1, ATCAY, A1BG, MREG, GTPBP2, IL1RN, FNIP1, RECK, NTPCR, LDHB, FKBP7, GLIPR1, CYBRD1, TUBB2A, FMO3, PHF20, MEA1, HMGN3, MCRIP2, IFITM2, F9, DHX29, PLTP, BBOX1, MRPL41, GHR, BIVM, RPRM, FGL2, CTBP2, GCH1, RAPGEF4, PPP1R3A, PLAUR, DUSP10, CCL4, AJM1, HSD17B10, CA8, LGALSL, STOML2, ANGPTL3, YIPF5, NOCT, UGP2, NUDT2, CHAC1, SOD2, HSPD1, FHL2, EIF3G, CLDN1, LAT, MMP12, CD44, NDUFA13, TCEAL9, TRIM37, GTF3A, SLC37A4, TMEM45B, TEAD4, OSBPL8, DBN1, COMMD1, ENTPD5, AKR1B10, RNASE3, PLEKHB1, SEC61B, RPL30, RAB32, DHX32, CLDN5, ASGR1, GCLM, MDH1, BTNL9, DMGDH, SLC1A5, ID3

Column: peerj-07-7975-s009.txt--KLRG1
Caption: List of the 258 clusters produced in the study and the set of grouped genes in each cluster. Each line represents a different cluster of genes  Click here for additional data file
Genes (206): RSAD2, ITIH4, RNF122, PVR, CCZ1, SERPINB10, GK3, TGFB2, BATF, UQCRQ, TIMM10, RGS2, MYBL1, OPA1, MAPK8IP2, CCL7, LUM, MARCKS, FGF21, LIAT1, PDLIM4, SLC16A10, CAVIN3, CXCL16, GPX7, GDF15, EFNA1, OR51E2, HSD17B11, EPCAM, SGCB, DNAJC19, ZDHHC2, FABP4, VARS2, TMEM176A, ERGIC3, C6, COQ8A, RPL19, THBS2, IYD, TMEM144, NPAS2, MORF4L2, FAH, GAR1, TOB1, WFDC2, EPB41L4A, AAMDC, CXCL6, GAL, MACROD1, RTRAF, BCL2A1, PDK4, CBX1, SAT1, GDE1, SNAPC2, TSLP, ENPP2, MAT2B, ASS1, CRYAB, INSIG2, DUSP15, LIMA1, SLC38A3, CNBP, NR1D2, MT1F, NEXN, SOCS1, HYOU1, GADD45B, HOXB3, PIWIL2, NDUFAF5, ARHGAP39, RBP1, PWWP2B, HEPH, SDR42E1, ACAA2, ITIH3, SLC49A4, C5, PEAR1, ATP5F1B, TMED2, PIR, SLC17A3, MYOD1, DPT, IL17RE, BOLA3, GLE1, BMAL1, S100A11, CXCL12, STYXL1, RPS3, CYP2C18, SLCO1B3, IFITM3, TTR, TMED3, HSD17B12, DZIP1L, CNDP2, TFB1M, MAGEA1, CFAP97, TFPI2, DENND10, DHRS3, ZNF653, TACSTD2, C8orf88, BAAT, IL33R, KRT8, PPA1, CPS1, INMT, TTC36, RNASE2, MED6, TAF13, SGK1, SQLE, SCNN1G, PRKDC, ST8SIA4, POR, LIF, ATP6V1E1, ACLY, LAMP2, COL6A2, RBM17, CETN2, C4orf33, MRPS35, NONO, MBNL3, RBFA, CLDN4, PSG4, ESRRG, AKR7A2, NEU2, PDS5B, CPT2, GGCT, CIB2, MMP16, FMO5, LGMN, TAF3, BEX3, ACOX2, ATP5F1E, CLUH, DMAC1, ANKRD13A, MMP13, ARHGAP6, EMD, FILIP1L, N4BP2L1, RBM39, GRAMD2A, EDNRA, AJAP1, MRPL52, RBP4, RPL35, MAP3K12, SCEL, GCK, MTHFD2, PRODH2, CEP57L1, COMMD10, COLQ, PSMC5, CLTC, ISOC2, CCN2, EPSTI1, SBSN, C19orf53, CBLB, PHYH, CYP2A13, SLC46A3, SKP1, EPHX1, PTPRH, SATB1, MMP9, IRF9, CTRB2

Column: peerj-07-7975-s009.txt--ACOT12
Caption: List of the 258 clusters produced in the study and the set of grouped genes in each cluster. Each line represents a different cluster of genes  Click here for additional data file
Genes (111): APOA4, DBP, PTGR1, CXCL9, MAP3K8, FAR1, SLFN11, KBTBD2, CCR1, DBI, RAB40A, NFKBIZ, NNMT, PSMD8, VLDLR, MT1E, INPP4B, LPAR6, FOS, MAFB, AKR1E2, TTC9, UROC1, INPP5F, PARP12, PLA1A, FGF8, BACE2, FMO1, PFN1, SLC6A15, CCL20, CMBL, IL6, INHBE, TPM2, HID1, SUMF2, PCK1, SLC25A20, GALNT7, KDM5B, CITED2, ACOT4, NOP53, MEST, OXTR, GLS, FGFBP3, HAVCR1, MAGEA6, IK, HMGCS1, DPYS, NOX4, MRPS31, CFL1, CRYBB3, SLC34A2, DCTN4, DPP4, CYP2A6, OLR1, C5AR1, CNN1, HNRNPA1, TSFM, CLEC3A, ETFA, PNPLA1, AADAC, UBA52, COL9A3, MBOAT1, INSIG1, COQ2, LGALS1, SOD1, VAMP8, JMJD1C, CDO1, ID1, EPB41L1, TRADD, IL36B, CLPX, ARMCX3, COL3A1, VDAC3, BIRC5, ZNF862, WDR19, ANAPC5, PXMP4, PRKAA2, PPP1CA, TRMT44, EMC3, ADGRE5, ISG20, SMARCB1, OAT, ZNF574, ADH1C, PREPL, SLC6A6, RAB31, CPA6, G6PD, BEX4, COXFA4

Column: peerj-07-7975-s009.txt--A1CF
Caption: List of the 258 clusters produced in the study and the set of grouped genes in each cluster. Each line represents a different cluster of genes  Click here for additional data file
Genes (70): KANSL1, CDCA2, NETO2, TLCD5, SLC38A5, GABRR2, IGSF5, CD74, TAT, C9, OMD, VDAC1, IL5, ELOVL6, IL10, EZR, GTPBP10, ADH1A, CLCN1, NDUFA3, TRAF2, CYP2A7, LTO1, S100A6, ITM2B, RDM1, C4BPB, UROD, ENPP5, RBBP8NL, ESAM, PRLR, PLA2G2A, NT5E, NQO1, RPL23A, CDIPT, ELF3, TNC, ECH1, SLC39A8, DDC, MT1G, NKTR, SLFN13, MYCBPAP, PPP4R2, PTGS2, RNASE4, RELN, AGT, DTX3L, SPPL3, RWDD2A, NUPR1, WIPI1, NRP1, MPC2, MAGEA8, RANBP3, XRCC1, ACADM, CXCL2, HAO1, PCDHB5, NOC2L, GADD45G, LGALS2, CD59, TSKU

Column: peerj-07-7975-s009.txt--ATRN
Caption: List of the 258 clusters produced in the study and the set of grouped genes in each cluster. Each line represents a different cluster of genes  Click here for additional data file
Genes (50): SPARC, PLVAP, IRGM, RAB8B, ZNF738, KCNJ3, REG3G, LRP2, SMIM8, VMP1, ZFC3H1, ANKRD13B, KIAA0513, DEFB1, CHST8, PAPOLB, SLC19A2, PLA2G4A, INTS7, PIK3CD, MT1M, NDUFB11, GPC2, SLC17A2, BLVRB, CRYGS, MLIP, CPT1A, HAO2, PDIA6, MMP7, ST6GAL1, GSTK1, ALDH2, ATP6V1C1, CDKN2C, ORMDL3, MAGEA4, EIF2B2, TMED9, CXCL1, TAGLN, ERGIC1, LGALS9, CYP3A4, SLC25A27, BBS2, TDO2, MYO10, BECN1

Column: peerj-07-7975-s009.txt--CEACAM1
Caption: List of the 258 clusters produced in the study and the set of grouped genes in each cluster. Each line represents a different cluster of genes  Click here for additional data file
Genes (38): GSTA1, ZNF385A, IL1B, ANXA1, PANK2, KLHL32, NUDT7, COXFA4L3, TAFA4, C1orf210, LRRC49, SPRED3, HERC6, IGFBP7, GSTZ1, TDRKH, CENPU, EVPL, ATG16L1, SERPINA4, IER3, AMACR, SCNN1A, EIF3C, FGA, CDK2AP2, ZNF506, RAB3B, THADA, LRRC1, SLC52A3, GPR88, CACUL1, TSPAN15, PFKFB3, GCKR, TTLL7, ALG5

Column: peerj-07-7975-s009.txt--CHCHD10
Caption: List of the 258 clusters produced in the study and the set of grouped genes in each cluster. Each line represents a different cluster of genes  Click here for additional data file
Genes (33): CCL2, GSTA3, RBM48, GNB4, SH3BGR, SCT, CSAD, ABCG5, TIGD5, CH25H, PRKD1, PPP2CB, DNAJB9, RMDN2, RNF213, STX11, AKT3, RNF125, ITPRID2, NCKAP1, DERL2, SLC22A15, DDN, MS4A7, PXDN, ZNF492, HSD17B6, CYP8B1, HAL, SERPINA7, LAPTM4B, CCDC71, E2F8

Column: peerj-07-7975-s009.txt--CHN2
Caption: List of the 258 clusters produced in the study and the set of grouped genes in each cluster. Each line represents a different cluster of genes  Click here for additional data file
Genes (29): MMP10, CLPTM1L, UPB1, GNMT, SLC25A13, TMEM132C, ARHGAP28, RASSF3, SULT1C2, TMEM59L, CYP3A43, KLHDC7A, SNPH, GSTP1, TBKBP1, GSTM2, ETS2, UNC5CL, ZNF732, BEX2, SDE2, NRG4, SP110, SPIRE1, IFI16, GAS2L3, CD83, EMC7, SLC39A7

Column: peerj-07-7975-s009.txt--FMO4
Caption: List of the 258 clusters produced in the study and the set of grouped genes in each cluster. Each line represents a different cluster of genes  Click here for additional data file
Genes (27): SRGN, AVP, SLFN12, GLI1, CYP4F11, ADAMTS1, KMO, C6orf118, PLAAT3, VIL1, ZNF90, LIPC, ABI3BP, SLC27A5, HKDC1, MSTN, KLHL24, CHKA, KCNS1, SSC4D, LPIN1, HJURP, APLP1, STAT1, TM4SF4, P4HB, PMP22

Column: peerj-07-7975-s009.txt--HNF4A
Caption: List of the 258 clusters produced in the study and the set of grouped genes in each cluster. Each line represents a different cluster of genes  Click here for additional data file
Genes (25): ZSWIM9, HSF4, GLTP, REEP1, CYP3A7-CYP3A51P, CLSTN2, KIF14, SMLR1, RAB1A, CYP4F12, CEACAM5, VNN1, MITD1, HPD, AFDN, AMIGO2, MBD4, BTBD17, ANP32D, PYHIN1, HSD17B2, DNAJB11, LY75, ADAMTS5, DRD4

Column: peerj-07-7975-s009.txt--PANK1
Caption: List of the 258 clusters produced in the study and the set of grouped genes in each cluster. Each line represents a different cluster of genes  Click here for additional data file
Genes (20): SDF2L1, ALDH7A1, ATAD3C, CYP4F3, SLC2A2, RASGRP4, AHSA1, IQUB, MZT2B, CLEC11A, LRPAP1, COL1A1, COL4A3, POLG2, SLC18A2, RDX, IQCC, LYSMD3, KIF18B, KLKB1

Column: peerj-07-7975-s009.txt--PDK2
Caption: List of the 258 clusters produced in the study and the set of grouped genes in each cluster. Each line represents a different cluster of genes  Click here for additional data file
Genes (19): STC2, CRELD2, NCAPG2, FOXO4, GPHA2, COPZ1, CSPG4, LTAP1, ELOVL2, IGF1, EIF2AK2, AKIRIN2, TPSD1, FOXO3, PDCD4, COMMD7, STXBP3, GLYAT, CREB3L3

Column: peerj-07-7975-s009.txt--PPARA
Caption: List of the 258 clusters produced in the study and the set of grouped genes in each cluster. Each line represents a different cluster of genes  Click here for additional data file
Genes (18): CD163, CORO2B, SUMO1, HGD, IL34, HSDL2, CYP3A5, MYOG, GADD45GIP1, PSMB10, NCAPH, ANO10, SHISA7, PLEKHA3, ROBO1, MANF, ERBB4, THOC7

Column: peerj-07-7975-s009.txt--PTPRD
Caption: List of the 258 clusters produced in the study and the set of grouped genes in each cluster. Each line represents a different cluster of genes  Click here for additional data file
Genes (14): DCDC2, QPCT, FCGR2A, AOC3, SHFL, INHBA, PDIA4, ATG101, PARPBP, POU1F1, MAB21L3, CTHRC1, LECT2, ARHGEF19

Column: peerj-07-7975-s009.txt--REPS2
Caption: List of the 258 clusters produced in the study and the set of grouped genes in each cluster. Each line represents a different cluster of genes  Click here for additional data file
Genes (13): DACT1, HES5, MTARC1, CALCA, PLK1, FAHD1, FRZB, CROT, CISH, PPIB, ATG12, RCL1, BRSK1

Column: peerj-07-7975-s009.txt--SEMA4G
Caption: List of the 258 clusters produced in the study and the set of grouped genes in each cluster. Each line represents a different cluster of genes  Click here for additional data file
Genes (11): OGFR, BRIX1, EPB41L3, FAM3D, KCNE2, PSIP1, NXPE4, NUCB2, RNASEH2C, JSRP1, GRIN2B

Column: peerj-07-7975-s009.txt--AACS
Caption: List of the 258 clusters produced in the study and the set of grouped genes in each cluster. Each line represents a different cluster of genes  Click here for additional data file
Genes (11): TLCD3B, RABAC1, PERP, HOXB6, TMED6, TAP1, SKA3, RARRES2, HPCA, GULP1, BUD31

Column: peerj-07-7975-s009.txt--AAAS
Caption: List of the 258 clusters produced in the study and the set of grouped genes in each cluster. Each line represents a different cluster of genes  Click here for additional data file
Genes (9): GPR162, LSAMP, APOL3, STIL, C9orf72, HAS2, PPP1R1C, RGN, DDIT3

Column: peerj-07-7975-s009.txt--AARS2
Caption: List of the 258 clusters produced in the study and the set of grouped genes in each cluster. Each line represents a different cluster of genes  Click here for additional data file
Genes (9): MDFI, SLC27A2, MOBP, MRPS27, IL13RA2, CCDC59, HSPA5, TK1, CMPK2

Column: peerj-07-7975-s009.txt--AASDH
Caption: List of the 258 clusters produced in the study and the set of grouped genes in each cluster. Each line represents a different cluster of genes  Click here for additional data file
Genes (9): PI16, INTS6L, MUSK, MSLN, TXNDC15, RIGI, CDC42SE1, CDCA8, SLCO1B1

Column: peerj-07-7975-s009.txt--ABCA2
Caption: List of the 258 clusters produced in the study and the set of grouped genes in each cluster. Each line represents a different cluster of genes  Click here for additional data file
Genes (8): PPP1R9A, PCP2, TMEM151A, SPP2, CDKN2AIP, MAP2, USP18, EZH2

Column: peerj-07-7975-s009.txt--ABCA7
Caption: List of the 258 clusters produced in the study and the set of grouped genes in each cluster. Each line represents a different cluster of genes  Click here for additional data file
Genes (8): CHIC2, PRND, LGALS3BP, LRRC71, LINGO1, NID2, ITGB3BP, THRSP

Column: peerj-07-7975-s009.txt--ABCB8
Caption: List of the 258 clusters produced in the study and the set of grouped genes in each cluster. Each line represents a different cluster of genes  Click here for additional data file
Genes (7): MCM7, PARP9, CLIC4, ROS1, SH3BP1, PDE8B, AADAT

Column: peerj-07-7975-s009.txt--ABCB9
Caption: List of the 258 clusters produced in the study and the set of grouped genes in each cluster. Each line represents a different cluster of genes  Click here for additional data file
Genes (7): PROM1, PSMB9, SIK1, SYN2, PRIM1, CSGALNACT2, CES1

Column: peerj-07-7975-s009.txt--ABCC10
Caption: List of the 258 clusters produced in the study and the set of grouped genes in each cluster. Each line represents a different cluster of genes  Click here for additional data file
Genes (7): RFC3, DDX60, CSTF3, F10, TMEM200C, PSD, PRSS3

Column: peerj-07-7975-s009.txt--ABCC3
Caption: List of the 258 clusters produced in the study and the set of grouped genes in each cluster. Each line represents a different cluster of genes  Click here for additional data file
Genes (7): ASPDH, CELF3, RRM1, DDX21, SORT1, APOL1, TP63

Column: peerj-07-7975-s009.txt--ABCC8
Caption: List of the 258 clusters produced in the study and the set of grouped genes in each cluster. Each line represents a different cluster of genes  Click here for additional data file
Genes (7): DCXR, SPOCK1, TRIP13, DHX58, DEDD2, DLG4, TTBK2

Column: peerj-07-7975-s009.txt--ABCD1
Caption: List of the 258 clusters produced in the study and the set of grouped genes in each cluster. Each line represents a different cluster of genes  Click here for additional data file
Genes (6): TWIST2, ESPL1, SERPING1, DNAJB1, GBP4, TNFSF4

Column: peerj-07-7975-s009.txt--ABHD1
Caption: List of the 258 clusters produced in the study and the set of grouped genes in each cluster. Each line represents a different cluster of genes  Click here for additional data file
Genes (6): TRIM9, YPEL1, KNTC1, DNAJB4, CYP27A1, CXCL10

Column: peerj-07-7975-s009.txt--ABHD12
Caption: List of the 258 clusters produced in the study and the set of grouped genes in each cluster. Each line represents a different cluster of genes  Click here for additional data file
Genes (6): RSPO3, BPHL, KIF2C, EDN1, CXCL11, ACSL4

Column: peerj-07-7975-s009.txt--ABHD13
Caption: List of the 258 clusters produced in the study and the set of grouped genes in each cluster. Each line represents a different cluster of genes  Click here for additional data file
Genes (6): CA5A, EIF4A3, VGLL3, EXO1, ACSL6, IFIT3

Column: peerj-07-7975-s009.txt--ABHD15
Caption: List of the 258 clusters produced in the study and the set of grouped genes in each cluster. Each line represents a different cluster of genes  Click here for additional data file
Genes (6): ADAM22, IRF7, KIF20B, GPD1, EIF5B, SRSF6

Column: peerj-07-7975-s009.txt--ABHD18
Caption: List of the 258 clusters produced in the study and the set of grouped genes in each cluster. Each line represents a different cluster of genes  Click here for additional data file
Genes (6): KIFC1, ADAMTS6, ETNK1, ISG15, IGFALS, C3orf70

Column: peerj-07-7975-s009.txt--ABHD8
Caption: List of the 258 clusters produced in the study and the set of grouped genes in each cluster. Each line represents a different cluster of genes  Click here for additional data file
Genes (6): PKLR, ASF1B, AGO3, MX1, CALB1, ETS1

Column: peerj-07-7975-s009.txt--ABRACL
Caption: List of the 258 clusters produced in the study and the set of grouped genes in each cluster. Each line represents a different cluster of genes  Click here for additional data file
Genes (6): CHL1, PON3, F3, OASL, AGTR2, CENPE

Column: peerj-07-7975-s009.txt--ACAD8
Caption: List of the 258 clusters produced in the study and the set of grouped genes in each cluster. Each line represents a different cluster of genes  Click here for additional data file
Genes (6): ARC, SULT1A1, FGF20, RTP4, CENPI, FAM76B

Column: peerj-07-7975-s009.txt--ACAD9
Caption: List of the 258 clusters produced in the study and the set of grouped genes in each cluster. Each line represents a different cluster of genes  Click here for additional data file
Genes (6): TTPA, ARHGAP32, FEM1C, DEPDC1B, IFIT2, GRIK1

Column: peerj-07-7975-s009.txt--ACADL
Caption: List of the 258 clusters produced in the study and the set of grouped genes in each cluster. Each line represents a different cluster of genes  Click here for additional data file
Genes (6): DLGAP5, GUCY1A2, IFI44L, BDH1, ARNT2, CEP20

Column: peerj-07-7975-s009.txt--ACADS
Caption: List of the 258 clusters produced in the study and the set of grouped genes in each cluster. Each line represents a different cluster of genes  Click here for additional data file
Genes (6): OAS1, HECW2, ASB14, HNRNPF, AGXT2, E2F7

Column: peerj-07-7975-s009.txt--ACAN
Caption: List of the 258 clusters produced in the study and the set of grouped genes in each cluster. Each line represents a different cluster of genes  Click here for additional data file
Genes (5): RDH5, CYP2J2, HNRNPL, SACK1D, ASMT

Column: peerj-07-7975-s009.txt--ACAP3
Caption: List of the 258 clusters produced in the study and the set of grouped genes in each cluster. Each line represents a different cluster of genes  Click here for additional data file
Genes (5): FANCD2, RTN1, ATP6V1C2, IER5, GAMT

Column: peerj-07-7975-s009.txt--ACBD6
Caption: List of the 258 clusters produced in the study and the set of grouped genes in each cluster. Each line represents a different cluster of genes  Click here for additional data file
Genes (5): FSTL1, ATP8A1, SCN11A, ILF2, OTC

Column: peerj-07-7975-s009.txt--ACCS
Caption: List of the 258 clusters produced in the study and the set of grouped genes in each cluster. Each line represents a different cluster of genes  Click here for additional data file
Genes (5): ITSN2, KIF23, GPX8, AGXT, BLZF1

Column: peerj-07-7975-s009.txt--ACD
Caption: List of the 258 clusters produced in the study and the set of grouped genes in each cluster. Each line represents a different cluster of genes  Click here for additional data file
Genes (5): OXCT1, VIRMA, ABCD2, BPIFB6, ALDH1B1

Column: peerj-07-7975-s009.txt--ACRBP
Caption: List of the 258 clusters produced in the study and the set of grouped genes in each cluster. Each line represents a different cluster of genes  Click here for additional data file
Genes (5): CYP4F2, SGO1, LBH, BRINP1, AKAP14

Column: peerj-07-7975-s009.txt--ACSF2
Caption: List of the 258 clusters produced in the study and the set of grouped genes in each cluster. Each line represents a different cluster of genes  Click here for additional data file
Genes (5): CFAP300, TMEM273, MAFG, DIAPH3, CYP4F8

Column: peerj-07-7975-s009.txt--ACTL7B
Caption: List of the 258 clusters produced in the study and the set of grouped genes in each cluster. Each line represents a different cluster of genes  Click here for additional data file
Genes (5): SEZ6, MANBAL, GPR15LG, TMPO, C11orf87

Column: peerj-07-7975-s009.txt--ACTR1A
Caption: List of the 258 clusters produced in the study and the set of grouped genes in each cluster. Each line represents a different cluster of genes  Click here for additional data file
Genes (5): JHY, MAPRE1, ZWILCH, C18orf54, XPNPEP2

Column: peerj-07-7975-s009.txt--ACTR5
Caption: List of the 258 clusters produced in the study and the set of grouped genes in each cluster. Each line represents a different cluster of genes  Click here for additional data file
Genes (5): CACNA1E, C8G, CATSPERT, ASPM, MED10

Column: peerj-07-7975-s009.txt--ACYP2
Caption: List of the 258 clusters produced in the study and the set of grouped genes in each cluster. Each line represents a different cluster of genes  Click here for additional data file
Genes (5): CACNB2, MKRN1, CALR3, AURKB, HACL1

Column: peerj-07-7975-s009.txt--ADA
Caption: List of the 258 clusters produced in the study and the set of grouped genes in each cluster. Each line represents a different cluster of genes  Click here for additional data file
Genes (5): TM7SF2, CLEC12A, BUB1, CCBE1, NAA25

Column: peerj-07-7975-s009.txt--ADAMTS7
Caption: List of the 258 clusters produced in the study and the set of grouped genes in each cluster. Each line represents a different cluster of genes  Click here for additional data file
Genes (5): OSER1, CCDC177, COL8A1, CFHR2, CENPW

Column: peerj-07-7975-s009.txt--ADAMTS8
Caption: List of the 258 clusters produced in the study and the set of grouped genes in each cluster. Each line represents a different cluster of genes  Click here for additional data file
Genes (5): PFDN2, CCND2, ESCO2, CYP2F1, AFM

Column: peerj-07-7975-s009.txt--ADAMTSL4
Caption: List of the 258 clusters produced in the study and the set of grouped genes in each cluster. Each line represents a different cluster of genes  Click here for additional data file
Genes (5): CYSLTR1, CCR2, MAD2L1, PPP3R1, C8B

Column: peerj-07-7975-s009.txt--ADAMTSL5
Caption: List of the 258 clusters produced in the study and the set of grouped genes in each cluster. Each line represents a different cluster of genes  Click here for additional data file
Genes (5): CCSER1, MELK, DCLK1, CPB2, PPP4R3A

Column: peerj-07-7975-s009.txt--ADARB1
Caption: List of the 258 clusters produced in the study and the set of grouped genes in each cluster. Each line represents a different cluster of genes  Click here for additional data file
Genes (5): NUSAP1, PSMG3, CYP1A2, CDHR1, DSC1

Column: peerj-07-7975-s009.txt--ADCY4
Caption: List of the 258 clusters produced in the study and the set of grouped genes in each cluster. Each line represents a different cluster of genes  Click here for additional data file
Genes (5): RASSF1, ENPP6, CDK5R1, FBP1, RACGAP1

Column: peerj-07-7975-s009.txt--ADCY6
Caption: List of the 258 clusters produced in the study and the set of grouped genes in each cluster. Each line represents a different cluster of genes  Click here for additional data file
Genes (5): PECR, SMC2, RIOK2, EPHA7, CDKL3

Column: peerj-07-7975-s009.txt--ADD2
Caption: List of the 258 clusters produced in the study and the set of grouped genes in each cluster. Each line represents a different cluster of genes  Click here for additional data file
Genes (5): SPAG5, PRDX4, RSRC2, CEACAM21, ERICH3
